Paper: PMC13770661
Gene lists read by software from the paper's tables and supplementary files (Rummagene). Names were converted to human gene symbols, whatever the organism studied; row order is not kept.

Column: mmc2.xlsx-223_SNP_CTRL-Gene_names
Genes (223): EIF2B4, ZZEF1, PPFIA3, YME1L1, COPS4, STAMBP, VPS33A, AKAP12, TBC1D13, ZDHHC17, CKAP4, TSC2, AAAS, GK, SH3GLB2, ASRGL1, CCDC134, NCAM1, NUDT21, MACF1, MAP1A, STXBP5, BAG6, DDC, COPG2, TPP1, ELMOD2, EXOC6, PGP, NELFA, NF1, ARID1B, CASK, CCDC51, CTPS2, BSG, ARPC3, CAMK2D, PSIP1, CAMK2A, CALU, SEC16A, GTF2F2, MYH9, SLC16A1, TPM3, MPST, RETREG3, ADD2, ARID1A, KIF21B, KCTD12, GBF1, WASHC5, UBE2N, DPP6, ABL1, ABCF3, SPTAN1, SYP, PTPRF, TBC1D17, VSNL1, KHDRBS1, HAX1, MAP6, ACSS2, UBE4B, CNOT1, ATAT1, AP2S1, RMC1, ATG9A, RBP1, POLR1C, PYCR1, TBC1D15, PRKCSH, GPR50, STK38, NIT1, GNS, NECTIN1, USP15, RAP1GDS1, APP, CNTNAP2, SET, FASTKD4, EIF4B, PELP1, ALG2, ERLIN2, RIC8A, MYO1B, STX1B, GTF2B, PTGES3, NUP214, SFPQ, IDH3A, RCN1, RPL13A, DAAM1, PAICS, ATP2B1, POLR2A, FKBP10, BDNF, RPL30, PSMD14, CAPZB, WASHC4, NONO, CBL, MAP1S, CDH13, PPA2, CD276, MYH10, COX6C, CLPX, SH3BGRL2, IST1, LMNB2, AP3S1, PIP4K2B, HIBCH, CLIC1, PLXNA1, MTHFR, UQCRQ, ATP6V0D1, ATP5PB, COG6, GSPT1, CNOT3, MPI, OSBPL2, CXADR, PAK2, CADM1, P4HTM, LDHB, POLR2C, RCN2, SKIC2, PBDC1, TPM4, NDUFB9, ATP1A3, NISCH, VAPA, PSMD13, NAPB, DCX, L1CAM, HERC1, DDX42, NAPA, ATP2A2, SNRPD1, ARHGDIA, TP53BP1, SPTBN1, HBS1L, LSM14B, CHL1, ACOX1, MRPS22, HM13, LSM8, GCN1, SLC25A6, ACACA, PSMB7, AKR1A1, RNF40, KTN1, RBMX, ALG5, HNRNPH1, GALE, PPT1, LMNB1, GOLGA5, MAP2, AK3, PRDX6, TPD52L2, ADD1, SLC1A2, DCLK1, UBE2I, DGAT1, RRAS2, UFL1, VPS8, DDX17, PAK3, SKIC3, CPD, EIF3K, WDR13, LLGL1, SVOP, GOLGB1, CLCN5, ATXN10, MTCL3, EDC3, RCOR3, SEC24D, PLCG1, NRP2, POLB, TOMM34, TMX2, NPTN, GSTM2, SUMF2, COPS5, EEF1E1

Column: mmc2.xlsx-62_PAN_CTRL-Gene_names
Genes (62): CHL1, ARF4, APLP2, SEMA6D, MON2, NT5C3A, SRPRA, FADS2, AAK1, GPR50, HIKESHI, ACADSB, SIDT1, RELN, B4GAT1, OAT, GLG1, TP53BP1, RUNDC3A, DCUN1D5, EIF4B, MRPL39, CTNNA1, BDNF, XXYLT1, ASTN1, SEC24A, CADPS, SPTBN1, FTO, PLCG1, SEC24D, SYN1, RADX, ARG2, KIF1A, DCC, CNTNAP2, DPP10, CC2D1A, TENM4, THEM6, GFPT1, MAP2, DLG4, TPMT, DPP6, ATG9A, ACSL1, SPTAN1, ALDH2, PPP1R12A, PANK4, PRXL2A, SLC1A5, NANS, HMGA1, ECHDC1, SPECC1L, SRPRB, DERL1, USP24

Column: mmc2.xlsx-606_SNP_PAN-Gene_names
Genes (606): MAST1, VCL, ARL6IP1, ANK2, ALYREF, BAZ1B, LRRC59, PHYHIPL, SPCS3, HSPBP1, RIMS1, DFFA, ATP2C1, OSBPL2, DTNA, PGAP1, RBFOX2, ATP5PB, TENM3, ATXN10, NUP153, NISCH, SVOP, ITPA, WFS1, RPS28, CTIF, SCAMP3, NONO, MRPS26, SUGT1, LONP2, CTPS2, SDK2, ARHGAP12, PPP1R12A, ATP1A3, PTGR1, STXBP5, ERC1, TSG101, NKIRAS1, UFD1, CAMK2D, CADPS, TMTC4, EDC3, CDH13, PSMD8, PPFIA3, BCAT1, PKN1, RPL30, DKC1, COG6, AP3S1, TLN1, SPATA20, CCDC124, ERLIN2, CRAT, MAD1L1, STRIP1, NECTIN1, PRKAR2B, SYP, TM9SF2, SCRIB, MRPS2, RAB24, MANBA, RRAS2, GPRIN1, FBXW9, PSMB7, NUCLEOLIN, RBMX, PRPF38A, TMEM222, NQO1, ZZEF1, HARS1, ELOB, ARMCX2, SEMA6A, APOOL, PTPN23, PDIA4, CASKIN1, GFM1, RAB3B, TRAPPC6B, XPOT, PSD2, GPRASP2, PCLO, ZMYND8, SSBP1, PPP1R7, FLVCR1, SSR3, AARS1, NBAS, FKBP10, MYCBP2, RMC1, PGS1, CLPX, RDH14, MRPS35, EEA1, GPSM1, PRRC2C, ATP1A1, WASHC5, SPECC1L, STAMBP, DIAPH1, C11orf68, SGIP1, NXN, HEXB, ANK3, RPL7, CC2D1A, MAPRE3, AK5, ELMOD1, USP15, CCDC51, NECAP1, UBXN6, CLVS2, LDHB, MCCC1, BLVRA, LRPAP1, VSNL1, BACE1, TIMM23, NES, MIF, RPH3A, CKAP4, TMOD2, GNAS, RPS11, SYMPK, ELMO2, GSPT1, HAX1, RCN1, CTBP1, NEBL, NAXD, SRGAP3, ACADM, WDR7, SNX27, EPHX2, RPRD2, FXYD6, WASHC2A, CMTR1, NDUFS7, DHX29, DECR1, FASTKD4, CHLSN, ETFDH, TBC1D17, GEMIN5, ZNF346, ATP2A2, DAD1, NPLOC4, STK4, CTH, TRIP12, ATAT1, RPL28, DIP2C, EXOC6, BSCL2, CNTNAP4, HM13, ACSS2, LSM14B, PI4KA, NUDC, SLIT2, PTPN12, RRBP1, NME7, SNRPD2, PURB, MFAP1, COG3, RUFY2, MB21D2, PANK4, NT5DC3, RCC1, MAGI2, HSPA13, SH3KBP1, RPL36, ABRAXAS2, RBM5, NUBP2, SERPINI1, AIFM1, ERP29, RTN4, CD276, PIP4K2B, TBC1D13, BLTP3A, ADCY2, RNPS1, CDC16, PYCR1, DDC, HSD17B12, HPX, CNPY3, PAK3, PTPRF, ZDHHC17, ATRX, SMARCA5, MROH1, UBAP2L, UCKL1, WDR13, SLC33A1, NUP98, CAMK2A, PPP3CC, DCX, RPL8, CERT1, CNOT1, IDH3B, SNX6, SNX3, HSPH1, MICU3, UBE4B, STAT1, ANKS1A, ALDH2, SLC25A4, MPI, HNRNPH1, SERPINB9, RPL27A, ASNS, SLC25A25, UBE2I, EEF1E1, ACP2, RBP1, VGF, RNF40, VPS8, NPTN, NDUFS1, PFKP, DERL1, HSD17B4, SFPQ, NRBP2, PHLDB1, VPS16, SYT2, ASRGL1, ATAD1, PRNP, DAAM1, ELP1, TTC28, COPG2, JAGN1, SLC25A6, PAK5, ENGASE, CLIC4, PTGES3, UBE2K, ASMTL, MTOR, DERA, DDX17, PAK2, FRY, PPIB, MAP1S, HIBCH, CRYL1, PCIF1, HERC1, CELF6, PSMD13, SON, ROBO1, UBE2L3, VPS35L, NAPB, LMF2, RPL26L1, CNOT3, PPT1, UQCRQ, RPS25, PRRC2A, MMUT, CAMSAP3, NIT1, HMGCS1, SH3GL3, SH3GLB2, ADD1, COPS4, RCOR3, UAP1, EIF4B, ATP6V0C, FBXO7, CD47, PIK3CA, MYO1B, NUP214, NDRG4, KALRN, UPF1, DBI, ASTN1, DST, DENR, RPS2, HID1, BSG, PELP1, GPR50, IER3IP1, PPA2, PSMD14, ADCY5, PPFIA1, H6PD, PCDH9, ARL2, TUBB8, GCLC, GFPT1, BAIAP3, GRIA1, FBXL18, BZW2, RAB4A, ANKMY2, SYN3, AMPH, NUDT21, MAT2B, FTL, DDX5, RGS7, DCUN1D1, IPO4, NF1, COG1, LONP1, TFAM, SUPT6H, MTCL3, PLXNA4, ATXN2L, PIGU, B4GALNT1, RPL13A, BAG6, OAT, ALDH3A2, ZNF638, CADM1, BRD4, PPM1E, WASF1, SMG8, LCOR, H1-4, GOLGB1, CPD, ARF4, SACS, RPL6, BZW1, ARID1A, ILKAP, AHNAK2, STX18, TSC1, SSR1, FTH1, CNOT12, WASHC4, CARMIL2, CHMP7, CNRIP1, RPL31, RPS14, DLG4, ABCF3, EIF2AK2, ARMC9, KIFBP, PCDH1, AKAP12, RP2, P4HTM, AAK1, ELMOD2, DCPH1, RIC8A, PSAP, CYP51A1, DPP10, PSMA7, GOLGA3, TMX2, SCAPER, MRPL16, H3-3A, NAA15, SNRPD1, MTSS1, DDX24, GNS, ABCD3, TMF1, SLC9A6, SERPINB6, ARHGDIA, STK38, MECP2, PLCB1, RPS19, GSPT2, ATG7, TOM1, PGRMC1, LLGL1, BET1, STAT3, GOLGA5, MPP3, RAP1GAP2, PLCG1, CSDE1, IST1, RADX, RPL9, TOMM34, FTO, PYGB, PCM1, GALK1, USP8, SUMF2, L1CAM, SMCHD1, CELSR3, ANKRD44, RABL6, ISLR2, GALE, RTCA, EPHX1, EIF3F, PPP6C, GCN1, COG2, PLRG1, MAN1B1, YARS1, ACSL4, NELFA, SRPRB, PPM1F, DHRS7, SEC13, ADGRL2, UFL1, RELN, CHMP1B, MAIP1, IBA57, USP11, ADISSP, AIDA, DCLK1, CCDC22, IRF2BPL, EMC1, VPS33A, ARID1B, ARPC3, SERPINB8, WNK2, EMC8, KHDRBS1, USE1, TSPAN7, GTF3C4, NAA50, VAPA, PTK2, MAOA, KCTD12, RPTOR, COX6C, GRID1, XPR1, ADD2, ACTN4, FAM20B, DDI2, MDGA1, FKBP5, ASAP2, TECPR2, RAPH1, VPS11, MPG, RAD50, TSC2, MRPS14, DNAJC7, SUPT5H, ME2, SLC41A3, UBE2N, ASAP1, PIP5K1C, TUB, PTPRA, SNCG, CSRP1, PNPT1, RAB18, TCAF1, EEF1B2, GBF1, TAOK2, SNX1, PRDX4, MPST, HMGCL, GNE, CXADR, CLUH, RPS8, LAMTOR1, ALDH6A1, TF, PLEKHA1, VLDLR, GNPDA1, NDRG3, DLGAP4, COPS8, GOLGA4, CDC42BPA, RPL19, RBM4, RPS27A, MORC2, TPM1, POLR2A, GRM7, TBC1D15, KLHL42, UBA6, POLB, SEC16A, QDPR, COL11A1, SLC12A9, GNAO1, MAPRE1, USP24, NT5C, CLCN5, ACACA, DNAJB6, PAICS, SNU13, SLC12A6, MAN2B1, CEP41, CNNM2, CYB561, KTN1, EXOC6B
